Source: Rummagene, which extracts columns of genes from supplementary tables. Genes are given as human symbols even where the study used another organism, and not in the table's order.

Genes (1505): ABCA6, ABCA8, ABCB7, ABCC4, ABHD2, ABI2, ABL2, ACSBG1, ACSL3, ACSS3, ACTB, ACTG1, ACTN1, ACTN4, ADAM12, ADAM23, ADAMTS1, ADAMTSL1, ADD3, ADGRB3, ADI1, ADIRF, AEBP2, AFAP1L2, AFG2A, AGO3, AGRN, AHCYL2, AKAP6, AKR1C1, AKT3, ALDH1A1, ALDH3A2, ALDH6A1, ALDH7A1, ALG14, ALK, ALPK1, ALYREF, AMD1, ANAPC7, ANGPTL7, ANK2, ANK3, ANKH, ANKRD28, ANKRD36, ANKRD36C, ANKRD6, ANKS1A, ANKUB1, ANLN, ANO10, ANP32A, ANP32E, ANTXR1, ANTXR2, ANXA1, ANXA2, ANXA4, APBA1, APIP, APLP2, APOLD1, APPL1, APRT, AQP1, ARAP2, ARGLU1, ARHGAP11A, ARHGAP11B, ARHGAP17, ARHGAP19, ARHGAP21, ARHGAP24, ARHGAP31, ARHGAP32, ARHGAP35, ARHGAP42, ARHGEF10, ARHGEF11, ARHGEF26, ARHGEF37, ARHGEF40, ARID5B, ARL4A, ARL6IP1, ARL6IP6, ARMC9, ARMCX1, ARMCX2, ARMCX4, ARNT2, ARPC3, ARRDC3, ARSL, ASAP2, ASPM, ASRGL1, ASXL2, ATAD2, ATAD5, ATE1, ATF3, ATG14, ATL1, ATL2, ATL3, ATOX1, ATP1B1, ATP2B1, ATP2B4, ATP6V0C, ATP6V1F, ATP8A1, ATP8B2, ATXN3, AUH, AURKA, AURKAIP1, AURKB, AUTS2, B2M, B4GALT6, BAALC, BACE2, BARD1, BAZ1B, BBS2, BCAR3, BCAS3, BCHE, BCL2L14, BDH2, BEND6, BEX3, BICRAL, BIRC5, BLTP1, BMAL2, BMERB1, BMP2K, BMPR1A, BNC2, BPTF, BRCA1, BRCA2, BRD4, BRD8, BRIP1, BTBD9, BTC, BTG3, BUB1, BUB1B, BUB3, C10orf90, C12orf75, C1GALT1, C1QL1, C21orf58, C2CD5, C3orf70, C5orf24, CA8, CAB39L, CABIN1, CADM2, CADM3, CADM4, CALCOCO1, CALM2, CALM3, CALR, CALU, CAPN7, CAPS2, CAV1, CAVIN1, CAVIN3, CBFA2T2, CBR1, CBR3, CBR4, CBX1, CC2D2A, CCDC174, CCDC18, CCDC186, CCDC34, CCDC85B, CCDC88A, CCDC93, CCN1, CCN2, CCN3, CCNA2, CCNB1, CCNB2, CCND1, CCND2, CCND3, CCNF, CCNH, CCP110, CCPG1, CCT5, CD109, CD151, CD302, CD55, CD58, CD59, CD74, CDC14B, CDC20, CDC37L1, CDC42BPA, CDC42EP5, CDCA2, CDCA3, CDCA4, CDCA5, CDCA8, CDH19, CDK1, CDK14, CDK19, CDK5RAP2, CDKL1, CDKN1C, CDKN2C, CDKN2D, CDKN3, CEBPZ, CECR2, CENPA, CENPC, CENPE, CENPF, CENPH, CENPI, CENPK, CENPM, CENPN, CENPP, CENPU, CENPW, CEP112, CEP126, CEP128, CEP152, CEP170, CEP192, CEP350, CEP44, CEP55, CEP57L1, CEP70, CEP78, CEP85L, CEP89, CFAP299, CFH, CFLAR, CHAMP1, CHD6, CHD7, CHEK1, CHL1, CHN1, CHST11, CHST9, CIP2A, CIRSR, CIT, CKAP2, CKAP2L, CKAP5, CKB, CKLF, CKS1B, CKS2, CLASP2, CLIC1, CLIP4, CLK1, CLSPN, CLU, CMC2, CMTM5, CNKSR2, CNKSR3, CNRIP1, CNST, CNTLN, CNTN1, CNTN4, CNTRL, COBL, COG6, COL14A1, COL15A1, COL1A1, COL21A1, COL24A1, COL28A1, COL6A1, COL7A1, COL8A1, COL9A3, COLGALT2, COMMD4, COQ2, CORO1C, COX20, COX8A, CPAP, CPED1, CPPED1, CRADD, CREBRF, CRIP1, CRIP2, CRISPLD1, CRMP1, CRYAB, CRYZL1, CSE1L, CSPG4, CST3, CTDSP1, CTDSP2, CTDSPL, CTNNA3, CTNNAL1, CTNND2, CTR9, CTSD, CTXND1, CWF19L2, CXADR, CYBRD1, CYP20A1, CYP4V2, CYSTM1, CYTH2, CYTH3, DAB2IP, DAD1, DAPL1, DBF4, DBI, DCBLD2, DDAH2, DDHD2, DDR2, DDX39A, DEK, DENND2A, DENND5A, DENND5B, DEPDC1, DEPDC1B, DHCR24, DHFR, DHX15, DHX36, DIAPH1, DIAPH2, DIAPH3, DIPK2A, DISC1, DIXDC1, DLG1, DLG2, DLGAP5, DMAC2L, DMD, DMTN, DNAAF9, DNAH14, DNAJB1, DNAJC9, DNM3, DNMT1, DNMT3A, DOCK10, DOCK4, DOCK5, DPP10, DPY19L3, DPYD, DPYSL2, DPYSL3, DRC8, DSE, DSEL, DST, DSTYK, DTL, DTNA, DTYMK, DUSP6, DUT, DYNC2I1, DYNC2I2, DYRK1A, E2F1, E2F7, ECE1, ECHDC2, ECT2, EDIL3, EDNRB, EEIG2, EFCAB11, EFHC1, EFR3B, EFS, EGLN1, EHBP1, EHD4, EIF2AK2, EIF4A2, EIF4B, EIF4EBP2, EIF4G3, ELK3, ELL2, ELOVL2, ELOVL5, ELOVL6, EMC2, EMC9, ENDOG, ENO1, ENOX1, ENPP2, ENTPD2, EPB41L2, EPB41L3, EPC2, EPHA3, EPHX1, EPN2, ERBB3, ERBB4, ERBIN, ERLIN1, ESCO2, ETV1, ETV5, ETV6, EVA1C, EXOSC10, EXT1, EZH1, EZH2, F2R, F2RL2, FABP5, FADS1, FAF1, FAM107B, FAM111A, FAM114A1, FAM13A, FAM13B, FAM171A1, FAM180A, FAM181B, FAM193A, FAM227B, FAM3C, FAM89A, FANCB, FANCC, FANCI, FANCL, FAP, FARP1, FAXDC2, FBLN2, FBXL17, FBXL7, FBXO5, FCHSD2, FEM1C, FEN1, FGF2, FGF5, FGFBP2, FGFR1, FGL2, FHIP1A, FHIT, FHL2, FHOD3, FIBIN, FIP1L1, FLNA, FLRT3, FMN1, FNBP1, FNDC3A, FNIP2, FOSL1, FOXJ3, FOXM1, FRAS1, FRMD5, FRMD6, FRY, FRYL, FSCN1, FXYD1, FXYD3, FYN, G2E3, G3BP1, GAB1, GAB2, GABARAPL1, GABBR1, GABRA2, GADD45B, GALNT2, GAP43, GAS2L3, GAS7, GASK1B, GBP2, GCC2, GCFC2, GDAP1, GGH, GINS1, GLCE, GLI3, GLIS3, GLT8D2, GLUD1, GLUL, GMCL1, GMNN, GNA14, GNAL, GNB4, GNG7, GNPTAB, GPAT3, GPC1, GPD2, GPHN, GPNMB, GPR173, GPSM2, GPX3, GRIA3, GRIK3, GRK4, GSK3B, GSN, GSTM3, GSTO1, GTF3A, GTSE1, H1-2, H1-3, H1-4, H1-5, H2AC11, H2AC12, H2AC20, H2AX, H2AZ1, H2AZ2, H3C2, H3C4, H3C8, H4C3, HABP4, HACD3, HADH, HAND2, HAS2, HAUS6, HBP1, HCFC1R1, HDAC9, HDGF, HELLS, HES1, HIP1, HIPK3, HIRIP3, HIVEP3, HJURP, HLA-A, HLA-B, HLA-C, HLA-DMA, HLA-DPA1, HLA-DPB1, HLA-DRA, HLA-DRB1, HLA-DRB5, HMCN1, HMGA1, HMGB1, HMGB2, HMGB3, HMGN1, HMGN2, HMMR, HNRNPA2B1, HNRNPAB, HNRNPF, HNRNPH1, HNRNPR, HNRNPUL1, HP1BP3, HS3ST3A1, HSD17B11, ICE2, ICMT, ID4, IDH2, IER3, IFI6, IFNAR2, IGBP1, IGF1R, IGFBP2, IGFBP5, IGFBP7, IGSF11, IK, IKBIP, IL1RAP, IL1RAPL1, IL1RAPL2, ILF2, INCENP, INPP5F, IP6K2, IQCJ-SCHIP1, IQGAP1, IQGAP3, IRAK1BP1, ISG15, ITGA1, ITGA6, ITGB3BP, ITGB8, ITIH5, ITM2C, ITPK1, ITPRID2, JADE1, JAK1, JMY, JPT1, KANK1, KANSL1L, KAT7, KATNA1, KAZN, KCNH8, KCNT2, KCTD1, KCTD12, KCTD3, KDSR, KHDRBS1, KHDRBS3, KIAA1217, KIAA1328, KIAA1549L, KIDINS220, KIF11, KIF14, KIF15, KIF16B, KIF18A, KIF18B, KIF20B, KIF22, KIF23, KIF2C, KIF3A, KIF4A, KIF5B, KIFC1, KIRREL3, KLF2, KLF4, KLHDC2, KLHDC8A, KLHL13, KLHL29, KLHL7, KMT5A, KMT5B, KNL1, KNSTRN, KNTC1, KPNA2, KPNB1, L1CAM, L3MBTL4, LAMA2, LAMA4, LAMB1, LAMP5, LBR, LCORL, LDLR, LDLRAD3, LDLRAD4, LGALS1, LGALS3, LGI4, LGR4, LIMD1, LIN54, LINGO2, LMBRD1, LMF2, LMNA, LMNB1, LMNB2, LMO7, LONP2, LPAR1, LRBA, LRCH1, LRP11, LRP1B, LRP6, LRP8, LRR1, LRRC1, LRRC23, LRRC4C, LRRC8D, LRRCC1, LRRTM3, LSAMP, LSM4, LSM5, LTBP1, LTBP3, LY6E, LYPD1, LYPLAL1, LYST, MACF1, MACROD2, MAD2L1, MAD2L2, MAGED2, MAGEF1, MAGI1, MAGI3, MAML2, MAML3, MAN2A2, MAP1B, MAP2, MAP3K1, MAP4K3, MAP4K4, MAPK10, MAPK6, MAPRE2, MARCKSL1, MARK1, MAST2, MAZ, MBOAT2, MCC, MCF2L2, MCM4, MCUB, MDGA1, MEF2A, MEGF9, MELK, MET, METTL16, METTL9, MFGE8, MFSD12, MFSD2A, MFSD6, MGAT4C, MGAT5, MGME1, MGP, MGST3, MIA, MIA2, MICAL3, MICALL1, MICALL2, MID1, MIMS2, MIS18BP1, MKI67, MKLN1, MKRN1, MLEC, MLH3, MMD, MMP16, MMP17, MMP2, MNS1, MPHOSPH9, MPPED2, MRPL2, MRPS18A, MRPS5, MSH2, MSH3, MSI2, MT2A, MTCL2, MTMR12, MTMR6, MTPN, MTUS1, MVB12B, MX1, MXD3, MXRA7, MYBL1, MYCBP2, MYDGF, MYEF2, MYH10, MYH9, MYL12A, MYL6, MYL9, MYO10, MYO1E, MYO6, MYOF, MZT1, MZT2B, NAGLU, NAV2, NAV3, NCALD, NCAM1, NCAM2, NCAPD2, NCAPD3, NCAPG, NCAPG2, NCAPH, NCEH1, NCK1, NDC80, NDE1, NDRG1, NDRG2, NEDD9, NEFM, NEGR1, NEIL3, NEK2, NEMP1, NES, NEURL1B, NFATC2, NFE2L2, NFIA, NFIB, NFIL3, NGFR, NHLRC3, NHS, NHSL1, NINJ1, NKAIN2, NLGN1, NNT, NOP53, NOTCH1, NOTCH2, NPAS3, NPC1, NPDC1, NPHP3, NPTX2, NQO1, NR3C2, NR4A1, NR6A1, NRCAM, NRG3, NRM, NRP1, NRP2, NRXN3, NSD2, NT5E, NTM, NTN1, NTNG1, NUCB2, NUCKS1, NUDCD3, NUDT1, NUDT3, NUF2, NUMA1, NUP50, NUP58, NUP62, NUPR1, NUSAP1, OAF, OCIAD2, OFD1, OLFML2A, ORC2, ORC6, OSBPL10, OXSR1, P2RX7, P4HA1, P4HA2, P4HA3, P4HB, PA2G4, PACSIN2, PALLD, PALM2AKAP2, PARD3, PARD3B, PARL, PARP2, PARPBP, PBK, PBX1, PBX3, PBXIP1, PCBD1, PCBD2, PCDH17, PCDH7, PCDHGC3, PCGF5, PCLAF, PCMTD2, PCNA, PCNT, PCNX1, PCSK1N, PCSK5, PDCD4, PDE3B, PDE4D, PDE4DIP, PDE5A, PDE7B, PDGFC, PDK3, PDLIM4, PDLIM5, PDPN, PDS5B, PDSS2, PDXDC1, PDZRN3, PEBP1, PEG10, PELI1, PEPD, PERP, PFN1, PGAP1, PGM2L1, PGM3, PGP, PHF19, PHF20, PHF21A, PHF6, PHIP, PHLDB1, PHOX2B, PHTF2, PIAS2, PIK3C2A, PIM3, PIMREG, PIR, PITPNC1, PKIG, PKM, PKNOX2, PKP4, PLA2G4A, PLA2G4C, PLAAT3, PLAT, PLAUR, PLCB1, PLCB4, PLCE1, PLCG2, PLEC, PLEKHA4, PLEKHB1, PLEKHG1, PLEKHS1, PLIN3, PLK1, PLK4, PLP2, PLPP4, PLS3, PMEPA1, PMP2, PNRC1, POGK, POGLUT3, POLA1, POLD3, POLQ, POLR3GL, POMP, PON2, POPDC3, PPFIA1, PPFIBP1, PPFIBP2, PPIP5K2, PPM1G, PPP1CA, PPP1R10, PPP1R21, PPP1R9A, PPP2R2B, PPP2R3A, PPP2R5A, PPT1, PQBP1, PRC1, PRCP, PRDM8, PRELP, PRICKLE2, PRIM2, PRIMA1, PRKCA, PRKCE, PRKD3, PRKDC, PRKN, PRPF6, PRPSAP1, PRR11, PRR16, PRSS23, PRUNE2, PSAP, PSEN1, PSIP1, PSMB9, PSMD8, PSME2, PTAR1, PTBP1, PTCD3, PTGDS, PTGES3, PTMA, PTMS, PTN, PTPN13, PTPN14, PTPRG, PTPRJ, PTPRM, PTPRZ1, PTTG1, PURA, PURB, PYCR2, PYGL, QSER1, RAB11B, RAB32, RABGAP1L, RACGAP1, RAD21, RAD51B, RALA, RALGPS2, RAMP1, RAN, RANBP1, RANBP17, RANBP9, RANGAP1, RAP1B, RAPGEF2, RAPGEF6, RAPH1, RARB, RASAL2, RASSF1, RASSF8, RB1, RBBP8, RBL1, RBM23, RBMS3, RBMX, RCAN3, RCC2, RDX, RELL1, RERE, RETREG2, RFC3, RFTN2, RFWD3, RFX3, RGCC, RGL1, RGS12, RGS16, RHEB, RHOC, RIC1, RIMS1, RIN2, RNF111, RNF144A, RNF168, RNF24, RNF4, RNPC3, RORA, RPA3, RPRD1A, RPRD2, RRM1, RRM2, RTKN, RTKN2, RTTN, RUNX1, RUNX2, RUVBL2, RXRG, RYK, S100A1, S100A10, S100A11, S100A16, S100B, SAC3D1, SAE1, SAMD1, SAMD4A, SAMHD1, SAP130, SAT1, SAV1, SCAPER, SCD, SCFD2, SCLT1, SCMH1, SCN7A, SCN9A, SCRG1, SDHAF3, SDK1, SEC11C, SELENOP, SELENOW, SEMA3B, SEMA3E, SEMA5A, SENP2, SEPHS1, SEPTIN10, SEPTIN8, SERGEF, SERINC5, SERPING1, SESN3, SFPQ, SFRP1, SGCD, SGIP1, SGK3, SGMS1, SGO1, SGO2, SH2B3, SH3BGRL3, SH3BP5, SH3D19, SH3KBP1, SH3PXD2A, SH3RF1, SHC3, SHCBP1, SHROOM4, SIPA1L1, SIPA1L2, SIVA1, SKA1, SKA2, SKA3, SLC1A4, SLC22A23, SLC25A13, SLC25A24, SLC2A13, SLC2A4RG, SLC35F1, SLC44A2, SLC60A2, SLCO3A1, SLFN5, SMAD2, SMARCA4, SMARCD3, SMC1A, SMC2, SMC3, SMC4, SMC5, SMCHD1, SMS, SMTN, SMU1, SNAP23, SNCA, SNRPB2, SNRPD1, SNRPG, SNTB2, SNX1, SOD3, SON, SORBS1, SORCS1, SORL1, SOX4, SOX6, SPARC, SPARCL1, SPATS2, SPATS2L, SPC25, SPDL1, SPEN, SPIDR, SPOP, SPP1, SPRY2, SPTBN1, SPTSSA, SRBD1, SRCIN1, SRGAP1, SRGAP2B, SRGAP2C, SRSF3, SSC5D, SSH2, SSRP1, SSX2IP, ST3GAL3, ST3GAL4, ST3GAL6, ST6GAL1, ST6GALNAC3, ST6GALNAC5, STAG1, STAT1, STAT3, STAU1, STIL, STK32A, STK32B, STK33, STK38L, STMN1, STMP1, STON2, STX16, STXBP4, SUGP2, SUMO3, SUN2, SUZ12, SWAP70, SWI5, SYF2, SYN3, SYNC, SYNE1, SYNE2, SYNGR1, SYNM, SYT1, SYT14, SYTL2, TAC1, TACC1, TACC2, TACC3, TAGLN2, TANC1, TAPT1, TBC1D1, TBC1D32, TBL1XR1, TBX2, TCEAL9, TCF25, TCF7L2, TEAD1, TECR, TENM3, TET1, TFDP2, TFPI, TGFB2, TGFBI, THBS1, THEM4, THOC1, THRA, THSD4, THY1, TIMP2, TIMP3, TIPARP, TK1, TLE4, TLN2, TMBIM6, TMEM106C, TMEM121, TMEM18, TMEM245, TMEM63A, TMEM71, TMEM87B, TMOD2, TMPO, TMSB10, TMSB4X, TMTC2, TNC, TNFAIP8, TNFRSF12A, TNFRSF19, TNPO3, TNRC6B, TNRC6C, TNS3, TOMM7, TOP2A, TOP2B, TOR1AIP1, TOX2, TP53I13, TPD52L1, TPGS2, TPI1, TPM3, TPM4, TPR, TPX2, TRA2A, TRAM2, TRIB2, TRIM2, TRIM24, TRIM4, TRIM47, TRIM58, TRIM59, TRIO, TRIOBP, TSC22D3, TSPAN11, TSPYL1, TSPYL4, TSTD2, TTBK2, TTC21B, TTC28, TTK, TTYH1, TUBA1B, TUBA1C, TUBB, TUBB3, TUBB4B, TUBB6, TUBG1, TUBGCP3, TUG1, TUT4, TYMS, TYRO3, TYW1, UACA, UBALD2, UBASH3B, UBB, UBE2C, UBE2E2, UBE2S, UBE2T, UBL3, UBN2, UFSP2, UGGT1, UGT8, UHRF2, UPP1, UQCC2, UQCRB, USP1, USP24, USP3, USP54, UST, UTRN, VAMP5, VCAN, VCL, VKORC1L1, VMP1, VPS35L, VRK1, VRK2, VTA1, VWA1, WDR35, WDR47, WDR76, WEE1, WLS, WNT16, WSB1, XKR4, XPC, XPO1, XYLT1, YPEL3, YWHAH, ZBTB1, ZBTB20, ZC3H7A, ZCCHC24, ZDHHC2, ZEB1, ZFAND6, ZFHX3, ZFP90, ZFP91, ZHX2, ZKSCAN1, ZMAT2, ZMYND8, ZNF248, ZNF254, ZNF302, ZNF322, ZNF33A, ZNF37A, ZNF462, ZNF512, ZNF521, ZNF532, ZNF652, ZNF704, ZNF708, ZNF721, ZNF83, ZNF91, ZNHIT6, ZRANB2, ZSWIM6, ZWILCH, ZWINT
Column: NIHMS2038907-supplement-3.xlsx-ENSC_subset_markers-Unnamed_0

Genes (1506): ABCA6, ABCA8, ABCB7, ABCC4, ABHD2, ABI2, ABL2, ACSBG1, ACSL3, ACSS3, ACTB, ACTG1, ACTN1, ACTN4, ADAM12, ADAM23, ADAMTS1, ADAMTSL1, ADD3, ADGRB3, ADI1, ADIRF, AEBP2, AFAP1L2, AFG2A, AGO3, AGRN, AHCYL2, AKAP6, AKR1C1, AKT3, ALDH1A1, ALDH3A2, ALDH6A1, ALDH7A1, ALG14, ALK, ALPK1, ALYREF, AMD1, ANAPC7, ANGPTL7, ANK2, ANK3, ANKH, ANKRD28, ANKRD36, ANKRD36C, ANKRD6, ANKS1A, ANKUB1, ANLN, ANO10, ANP32A, ANP32E, ANTXR1, ANTXR2, ANXA1, ANXA2, ANXA4, APBA1, APIP, APLP2, APOLD1, APPL1, APRT, AQP1, ARAP2, ARGLU1, ARHGAP11A, ARHGAP11B, ARHGAP17, ARHGAP19, ARHGAP21, ARHGAP24, ARHGAP31, ARHGAP32, ARHGAP35, ARHGAP42, ARHGEF10, ARHGEF11, ARHGEF26, ARHGEF37, ARHGEF40, ARID5B, ARL4A, ARL6IP1, ARL6IP6, ARMC9, ARMCX1, ARMCX2, ARMCX4, ARNT2, ARPC3, ARRDC3, ARSL, ASAP2, ASPM, ASRGL1, ASXL2, ATAD2, ATAD5, ATE1, ATF3, ATG14, ATL1, ATL2, ATL3, ATOX1, ATP1B1, ATP2B1, ATP2B4, ATP6V0C, ATP6V1F, ATP8A1, ATP8B2, ATXN3, AUH, AURKA, AURKAIP1, AURKB, AUTS2, B2M, B4GALT6, BAALC, BACE2, BARD1, BAZ1B, BBS2, BCAR3, BCAS3, BCHE, BCL2L14, BDH2, BEND6, BEX3, BICRAL, BIRC5, BLTP1, BMAL2, BMERB1, BMP2K, BMPR1A, BNC2, BPTF, BRCA1, BRCA2, BRD4, BRD8, BRIP1, BTBD9, BTC, BTG3, BUB1, BUB1B, BUB3, C10orf90, C12orf75, C1GALT1, C1QL1, C21orf58, C2CD5, C3orf70, C5orf24, CA8, CAB39L, CABIN1, CADM2, CADM3, CADM4, CALCOCO1, CALM2, CALM3, CALR, CALU, CAPN7, CAPS2, CAV1, CAVIN1, CAVIN3, CBFA2T2, CBR1, CBR3, CBR4, CBX1, CC2D2A, CCDC174, CCDC18, CCDC186, CCDC34, CCDC85B, CCDC88A, CCDC93, CCN1, CCN2, CCN3, CCNA2, CCNB1, CCNB2, CCND1, CCND2, CCND3, CCNF, CCNH, CCP110, CCPG1, CCT5, CD109, CD151, CD302, CD55, CD58, CD59, CD74, CDC14B, CDC20, CDC37L1, CDC42BPA, CDC42EP5, CDCA2, CDCA3, CDCA4, CDCA5, CDCA8, CDH19, CDK1, CDK14, CDK19, CDK5RAP2, CDK6, CDKL1, CDKN1C, CDKN2C, CDKN2D, CDKN3, CEBPZ, CECR2, CENPA, CENPC, CENPE, CENPF, CENPH, CENPI, CENPK, CENPM, CENPN, CENPP, CENPU, CENPW, CEP112, CEP126, CEP128, CEP152, CEP170, CEP192, CEP350, CEP44, CEP55, CEP57L1, CEP70, CEP78, CEP85L, CEP89, CFAP299, CFH, CFLAR, CHAMP1, CHD6, CHD7, CHEK1, CHL1, CHN1, CHST11, CHST9, CIP2A, CIRSR, CIT, CKAP2, CKAP2L, CKAP5, CKB, CKLF, CKS1B, CKS2, CLASP2, CLIC1, CLIP4, CLK1, CLSPN, CLU, CMC2, CMTM5, CNKSR2, CNKSR3, CNRIP1, CNST, CNTLN, CNTN1, CNTN4, CNTRL, COBL, COG6, COL14A1, COL15A1, COL1A1, COL21A1, COL24A1, COL28A1, COL6A1, COL7A1, COL8A1, COL9A3, COLGALT2, COMMD4, COQ2, CORO1C, COX20, COX8A, CPAP, CPED1, CPPED1, CRADD, CREBRF, CRIP1, CRIP2, CRISPLD1, CRMP1, CRYAB, CRYZL1, CSE1L, CSPG4, CST3, CTDSP1, CTDSP2, CTDSPL, CTNNA3, CTNNAL1, CTNND2, CTR9, CTSD, CTXND1, CWF19L2, CXADR, CYBRD1, CYP20A1, CYP4V2, CYSTM1, CYTH2, CYTH3, DAB2IP, DAD1, DAPL1, DBF4, DBI, DCBLD2, DDAH2, DDHD2, DDR2, DDX39A, DEK, DENND2A, DENND5A, DENND5B, DEPDC1, DEPDC1B, DHCR24, DHFR, DHX15, DHX36, DIAPH1, DIAPH2, DIAPH3, DIPK2A, DISC1, DIXDC1, DLG1, DLG2, DLGAP5, DMAC2L, DMD, DMTN, DNAAF9, DNAH14, DNAJB1, DNAJC9, DNM3, DNMT1, DNMT3A, DOCK10, DOCK4, DOCK5, DPP10, DPY19L3, DPYD, DPYSL2, DPYSL3, DRC8, DSE, DSEL, DST, DSTYK, DTL, DTNA, DTYMK, DUSP6, DUT, DYNC2I1, DYNC2I2, DYRK1A, E2F1, E2F7, ECE1, ECHDC2, ECT2, EDIL3, EDNRB, EEIG2, EFCAB11, EFHC1, EFR3B, EFS, EGLN1, EHBP1, EHD4, EIF2AK2, EIF4A2, EIF4B, EIF4EBP2, EIF4G3, ELK3, ELL2, ELOVL2, ELOVL5, ELOVL6, EMC2, EMC9, ENDOG, ENO1, ENOX1, ENPP2, ENTPD2, EPB41L2, EPB41L3, EPC2, EPHA3, EPHX1, EPN2, ERBB3, ERBB4, ERBIN, ERLIN1, ESCO2, ETV1, ETV5, ETV6, EVA1C, EXOSC10, EXT1, EZH1, EZH2, F2R, F2RL2, FABP5, FADS1, FAF1, FAM107B, FAM111A, FAM114A1, FAM13A, FAM13B, FAM171A1, FAM180A, FAM181B, FAM193A, FAM227B, FAM3C, FAM89A, FANCB, FANCC, FANCI, FANCL, FAP, FARP1, FAXDC2, FBLN2, FBXL17, FBXL7, FBXO5, FCHSD2, FEM1C, FEN1, FGF2, FGF5, FGFBP2, FGFR1, FGL2, FHIP1A, FHIT, FHL2, FHOD3, FIBIN, FIP1L1, FLNA, FLRT3, FMN1, FNBP1, FNDC3A, FNIP2, FOSL1, FOXJ3, FOXM1, FRAS1, FRMD5, FRMD6, FRY, FRYL, FSCN1, FXYD1, FXYD3, FYN, G2E3, G3BP1, GAB1, GAB2, GABARAPL1, GABBR1, GABRA2, GADD45B, GALNT2, GAP43, GAS2L3, GAS7, GASK1B, GBP2, GCC2, GCFC2, GDAP1, GGH, GINS1, GLCE, GLI3, GLIS3, GLT8D2, GLUD1, GLUL, GMCL1, GMNN, GNA14, GNAL, GNB4, GNG7, GNPTAB, GPAT3, GPC1, GPD2, GPHN, GPNMB, GPR173, GPSM2, GPX3, GRIA3, GRIK3, GRK4, GSK3B, GSN, GSTM3, GSTO1, GTF3A, GTSE1, H1-2, H1-3, H1-4, H1-5, H2AC11, H2AC12, H2AC20, H2AX, H2AZ1, H2AZ2, H3C2, H3C4, H3C8, H4C3, HABP4, HACD3, HADH, HAND2, HAS2, HAUS6, HBP1, HCFC1R1, HDAC9, HDGF, HELLS, HES1, HIP1, HIPK3, HIRIP3, HIVEP3, HJURP, HLA-A, HLA-B, HLA-C, HLA-DMA, HLA-DPA1, HLA-DPB1, HLA-DRA, HLA-DRB1, HLA-DRB5, HMCN1, HMGA1, HMGB1, HMGB2, HMGB3, HMGN1, HMGN2, HMMR, HNRNPA2B1, HNRNPAB, HNRNPF, HNRNPH1, HNRNPR, HNRNPUL1, HP1BP3, HS3ST3A1, HSD17B11, ICE2, ICMT, ID4, IDH2, IER3, IFI6, IFNAR2, IGBP1, IGF1R, IGFBP2, IGFBP5, IGFBP7, IGSF11, IK, IKBIP, IL1RAP, IL1RAPL1, IL1RAPL2, ILF2, INCENP, INPP5F, IP6K2, IQCJ-SCHIP1, IQGAP1, IQGAP3, IRAK1BP1, ISG15, ITGA1, ITGA6, ITGB3BP, ITGB8, ITIH5, ITM2C, ITPK1, ITPRID2, JADE1, JAK1, JMY, JPT1, KANK1, KANSL1L, KAT7, KATNA1, KAZN, KCNH8, KCNT2, KCTD1, KCTD12, KCTD3, KDSR, KHDRBS1, KHDRBS3, KIAA1217, KIAA1328, KIAA1549L, KIDINS220, KIF11, KIF14, KIF15, KIF16B, KIF18A, KIF18B, KIF20B, KIF22, KIF23, KIF2C, KIF3A, KIF4A, KIF5B, KIFC1, KIRREL3, KLF2, KLF4, KLHDC2, KLHDC8A, KLHL13, KLHL29, KLHL7, KMT5A, KMT5B, KNL1, KNSTRN, KNTC1, KPNA2, KPNB1, L1CAM, L3MBTL4, LAMA2, LAMA4, LAMB1, LAMP5, LBR, LCORL, LDLR, LDLRAD3, LDLRAD4, LGALS1, LGALS3, LGI4, LGR4, LIMD1, LIN54, LINGO2, LMBRD1, LMF2, LMNA, LMNB1, LMNB2, LMO7, LONP2, LPAR1, LRBA, LRCH1, LRP11, LRP1B, LRP6, LRP8, LRR1, LRRC1, LRRC23, LRRC4C, LRRC8D, LRRCC1, LRRTM3, LSAMP, LSM4, LSM5, LTBP1, LTBP3, LY6E, LYPD1, LYPLAL1, LYST, MACF1, MACROD2, MAD2L1, MAD2L2, MAGED2, MAGEF1, MAGI1, MAGI3, MAML2, MAML3, MAN2A2, MAP1B, MAP2, MAP3K1, MAP4K3, MAP4K4, MAPK10, MAPK6, MAPRE2, MARCKSL1, MARK1, MAST2, MAZ, MBOAT2, MCC, MCF2L2, MCM4, MCUB, MDGA1, MEF2A, MEGF9, MELK, MET, METTL16, METTL9, MFGE8, MFSD12, MFSD2A, MFSD6, MGAT4C, MGAT5, MGME1, MGP, MGST3, MIA, MIA2, MICAL3, MICALL1, MICALL2, MID1, MIMS2, MIS18BP1, MKI67, MKLN1, MKRN1, MLEC, MLH3, MMD, MMP16, MMP17, MMP2, MNS1, MPHOSPH9, MPPED2, MRPL2, MRPS18A, MRPS5, MSH2, MSH3, MSI2, MT2A, MTCL2, MTMR12, MTMR6, MTPN, MTUS1, MVB12B, MX1, MXD3, MXRA7, MYBL1, MYCBP2, MYDGF, MYEF2, MYH10, MYH9, MYL12A, MYL6, MYL9, MYO10, MYO1E, MYO6, MYOF, MZT1, MZT2B, NAGLU, NAV2, NAV3, NCALD, NCAM1, NCAM2, NCAPD2, NCAPD3, NCAPG, NCAPG2, NCAPH, NCEH1, NCK1, NDC80, NDE1, NDRG1, NDRG2, NEDD9, NEFM, NEGR1, NEIL3, NEK2, NEMP1, NES, NEURL1B, NFATC2, NFE2L2, NFIA, NFIB, NFIL3, NGFR, NHLRC3, NHS, NHSL1, NINJ1, NKAIN2, NLGN1, NNT, NOP53, NOTCH1, NOTCH2, NPAS3, NPC1, NPDC1, NPHP3, NPTX2, NQO1, NR3C2, NR4A1, NR6A1, NRCAM, NRG3, NRM, NRP1, NRP2, NRXN3, NSD2, NT5E, NTM, NTN1, NTNG1, NUCB2, NUCKS1, NUDCD3, NUDT1, NUDT3, NUF2, NUMA1, NUP50, NUP58, NUP62, NUPR1, NUSAP1, OAF, OCIAD2, OFD1, OLFML2A, ORC2, ORC6, OSBPL10, OXSR1, P2RX7, P4HA1, P4HA2, P4HA3, P4HB, PA2G4, PACSIN2, PALLD, PALM2AKAP2, PARD3, PARD3B, PARL, PARP2, PARPBP, PBK, PBX1, PBX3, PBXIP1, PCBD1, PCBD2, PCDH17, PCDH7, PCDHGC3, PCGF5, PCLAF, PCMTD2, PCNA, PCNT, PCNX1, PCSK1N, PCSK5, PDCD4, PDE3B, PDE4D, PDE4DIP, PDE5A, PDE7B, PDGFC, PDK3, PDLIM4, PDLIM5, PDPN, PDS5B, PDSS2, PDXDC1, PDZRN3, PEBP1, PEG10, PELI1, PEPD, PERP, PFN1, PGAP1, PGM2L1, PGM3, PGP, PHF19, PHF20, PHF21A, PHF6, PHIP, PHLDB1, PHOX2B, PHTF2, PIAS2, PIK3C2A, PIM3, PIMREG, PIR, PITPNC1, PKIG, PKM, PKNOX2, PKP4, PLA2G4A, PLA2G4C, PLAAT3, PLAT, PLAUR, PLCB1, PLCB4, PLCE1, PLCG2, PLEC, PLEKHA4, PLEKHB1, PLEKHG1, PLEKHS1, PLIN3, PLK1, PLK4, PLP2, PLPP4, PLS3, PMEPA1, PMP2, PNRC1, POGK, POGLUT3, POLA1, POLD3, POLQ, POLR3GL, POMP, PON2, POPDC3, PPFIA1, PPFIBP1, PPFIBP2, PPIP5K2, PPM1G, PPP1CA, PPP1R10, PPP1R21, PPP1R9A, PPP2R2B, PPP2R3A, PPP2R5A, PPT1, PQBP1, PRC1, PRCP, PRDM8, PRELP, PRICKLE2, PRIM2, PRIMA1, PRKCA, PRKCE, PRKD3, PRKDC, PRKN, PRPF6, PRPSAP1, PRR11, PRR16, PRSS23, PRUNE2, PSAP, PSEN1, PSIP1, PSMB9, PSMD8, PSME2, PTAR1, PTBP1, PTCD3, PTGDS, PTGES3, PTMA, PTMS, PTN, PTPN13, PTPN14, PTPRG, PTPRJ, PTPRM, PTPRZ1, PTTG1, PURA, PURB, PYCR2, PYGL, QSER1, RAB11B, RAB32, RABGAP1L, RACGAP1, RAD21, RAD51B, RALA, RALGPS2, RAMP1, RAN, RANBP1, RANBP17, RANBP9, RANGAP1, RAP1B, RAPGEF2, RAPGEF6, RAPH1, RARB, RASAL2, RASSF1, RASSF8, RB1, RBBP8, RBL1, RBM23, RBMS3, RBMX, RCAN3, RCC2, RDX, RELL1, RERE, RETREG2, RFC3, RFTN2, RFWD3, RFX3, RGCC, RGL1, RGS12, RGS16, RHEB, RHOC, RIC1, RIMS1, RIN2, RNF111, RNF144A, RNF168, RNF24, RNF4, RNPC3, RORA, RPA3, RPRD1A, RPRD2, RRM1, RRM2, RTKN, RTKN2, RTTN, RUNX1, RUNX2, RUVBL2, RXRG, RYK, S100A1, S100A10, S100A11, S100A16, S100B, SAC3D1, SAE1, SAMD1, SAMD4A, SAMHD1, SAP130, SAT1, SAV1, SCAPER, SCD, SCFD2, SCLT1, SCMH1, SCN7A, SCN9A, SCRG1, SDHAF3, SDK1, SEC11C, SELENOP, SELENOW, SEMA3B, SEMA3E, SEMA5A, SENP2, SEPHS1, SEPTIN10, SEPTIN8, SERGEF, SERINC5, SERPING1, SESN3, SFPQ, SFRP1, SGCD, SGIP1, SGK3, SGMS1, SGO1, SGO2, SH2B3, SH3BGRL3, SH3BP5, SH3D19, SH3KBP1, SH3PXD2A, SH3RF1, SHC3, SHCBP1, SHROOM4, SIPA1L1, SIPA1L2, SIVA1, SKA1, SKA2, SKA3, SLC1A4, SLC22A23, SLC25A13, SLC25A24, SLC2A13, SLC2A4RG, SLC35F1, SLC44A2, SLC60A2, SLCO3A1, SLFN5, SMAD2, SMARCA4, SMARCD3, SMC1A, SMC2, SMC3, SMC4, SMC5, SMCHD1, SMS, SMTN, SMU1, SNAP23, SNCA, SNRPB2, SNRPD1, SNRPG, SNTB2, SNX1, SOD3, SON, SORBS1, SORCS1, SORL1, SOX4, SOX6, SPARC, SPARCL1, SPATS2, SPATS2L, SPC25, SPDL1, SPEN, SPIDR, SPOP, SPP1, SPRY2, SPTBN1, SPTSSA, SRBD1, SRCIN1, SRGAP1, SRGAP2B, SRGAP2C, SRSF3, SSC5D, SSH2, SSRP1, SSX2IP, ST3GAL3, ST3GAL4, ST3GAL6, ST6GAL1, ST6GALNAC3, ST6GALNAC5, STAG1, STAT1, STAT3, STAU1, STIL, STK32A, STK32B, STK33, STK38L, STMN1, STMP1, STON2, STX16, STXBP4, SUGP2, SUMO3, SUN2, SUZ12, SWAP70, SWI5, SYF2, SYN3, SYNC, SYNE1, SYNE2, SYNGR1, SYNM, SYT1, SYT14, SYTL2, TAC1, TACC1, TACC2, TACC3, TAGLN2, TANC1, TAPT1, TBC1D1, TBC1D32, TBL1XR1, TBX2, TCEAL9, TCF25, TCF7L2, TEAD1, TECR, TENM3, TET1, TFDP2, TFPI, TGFB2, TGFBI, THBS1, THEM4, THOC1, THRA, THSD4, THY1, TIMP2, TIMP3, TIPARP, TK1, TLE4, TLN2, TMBIM6, TMEM106C, TMEM121, TMEM18, TMEM245, TMEM63A, TMEM71, TMEM87B, TMOD2, TMPO, TMSB10, TMSB4X, TMTC2, TNC, TNFAIP8, TNFRSF12A, TNFRSF19, TNPO3, TNRC6B, TNRC6C, TNS3, TOMM7, TOP2A, TOP2B, TOR1AIP1, TOX2, TP53I13, TPD52L1, TPGS2, TPI1, TPM3, TPM4, TPR, TPX2, TRA2A, TRAM2, TRIB2, TRIM2, TRIM24, TRIM4, TRIM47, TRIM58, TRIM59, TRIO, TRIOBP, TSC22D3, TSPAN11, TSPYL1, TSPYL4, TSTD2, TTBK2, TTC21B, TTC28, TTK, TTYH1, TUBA1B, TUBA1C, TUBB, TUBB3, TUBB4B, TUBB6, TUBG1, TUBGCP3, TUG1, TUT4, TYMS, TYRO3, TYW1, UACA, UBALD2, UBASH3B, UBB, UBE2C, UBE2E2, UBE2S, UBE2T, UBL3, UBN2, UFSP2, UGGT1, UGT8, UHRF2, UPP1, UQCC2, UQCRB, USP1, USP24, USP3, USP54, UST, UTRN, VAMP5, VCAN, VCL, VKORC1L1, VMP1, VPS35L, VRK1, VRK2, VTA1, VWA1, WDR35, WDR47, WDR76, WEE1, WLS, WNT16, WSB1, XKR4, XPC, XPO1, XYLT1, YPEL3, YWHAH, ZBTB1, ZBTB20, ZC3H7A, ZCCHC24, ZDHHC2, ZEB1, ZFAND6, ZFHX3, ZFP90, ZFP91, ZHX2, ZKSCAN1, ZMAT2, ZMYND8, ZNF248, ZNF254, ZNF302, ZNF322, ZNF33A, ZNF37A, ZNF462, ZNF512, ZNF521, ZNF532, ZNF652, ZNF704, ZNF708, ZNF721, ZNF83, ZNF91, ZNHIT6, ZRANB2, ZSWIM6, ZWILCH, ZWINT
Column: NIHMS2038907-supplement-3.xlsx-ENSC_subset_markers-gene

Paper: PMC11697211
